Paper: PMC8197743
Gene lists read by software from the paper's tables and supplementary files (Rummagene). Names were converted to human gene symbols, whatever the organism studied; row order is not kept.

Column: NIHMS1697849-supplement-Supplementary_Table_1.xlsx-Sheet1-Supplemental_Table_1_Primer_List
Caption: and strikingly, sGRP78+ cells demonstrated a 15-fold increase (Figure 1G) than their respective controls (**Supplementary Table 1**)
Genes (13): CD44, CTNNB1, DCD, GSK3B, MYC, NANOG, NOS2, POU5F1, PPARD, SOX17, SOX2, TWIST1, WNT1
